Paper: PMC10067815
Gene lists read by software from the paper's tables and supplementary files (Rummagene). Names were converted to human gene symbols, whatever the organism studied; row order is not kept.

Column: 41467_2023_Article_37453.nxml--GENE
Caption: observed in surgical liver samples from patients with cirrhosis18, MAIT cells, identified by their Vα7.**2**  TaqMan® probes used for RT-qPCRACTA2CCL2COL1A1COL1A2IL1BPPIATGFB1TNFACCR2
Genes (9): COL1A1 PPIA CCR2 CCL2 ACTA2 TNF TGFB1 IL1B COL1A2
